Paper: PMC10771434
Source: Rummagene, which extracts columns of genes from supplementary tables. Genes are given as human symbols even where the study used another organism, and not in the table's order.

Column: 41467_2023_44678_MOESM4_ESM.xlsx-Supplementary_Data_1-Unnamed_3
Caption: The uniform database search identified **1**  Supplementary Data 1
Genes (1184): A1BG, A2M, AARS1, AASDHPPT, ABCB6, ABCC4, ABHD10, ABHD16A, ABI1, ACAA1, ACAA2, ACADM, ACADSB, ACADVL, ACAP1, ACBD6, ACLY, ACO2, ACOT9, ACOX1, ACSL5, ACTB, ACTBL2, ACTG1, ACTN1, ACTN2, ACTN4, ACTR1A, ACTR1B, ACTR2, ACTR3, ACY1, ADAM10, ADAMTSL4, ADCY6, ADD1, ADD2, ADD3, ADH1A, ADH1B, ADH1C, ADH4, ADH5, ADK, ADSL, AFM, AGPAT1, AGT, AHNAK, AHSG, AIFM1, AK2, AK3, AKAP7, AKAP9, AKR7A2, ALAD, ALDH16A1, ALDOA, ALDOB, ALDOC, ALOX12, AMBP, AMPD2, ANAPC15, ANG, ANGPTL3, ANGPTL6, ANK1, ANKHD1, ANO6, ANXA1, ANXA11, ANXA6, ANXA7, AP1B1, AP2A1, AP2B1, APCS, APMAP, APOA1, APOA2, APOA4, APOA5, APOB, APOC1, APOC2, APOC3, APOC4, APOD, APOE, APOF, APOH, APOL1, APOL3, APOM, APP, APPL2, AQP1, ARAP1, ARCN1, ARF6, ARG1, ARHGAP45, ARHGAP6, ARHGDIB, ARL6IP5, ARPC1B, ARPC2, ARPC3, ARPC4, ARPC5, ARRB1, ASAP2, ATG2B, ATL1, ATL3, ATP1A1, ATP1A3, ATP1B3, ATP2A2, ATP2A3, ATP2B1, ATP2B2, ATP2B4, ATP2C1, ATP4A, ATP5F1A, ATP5F1B, ATP5F1C, ATP5F1D, ATP5ME, ATP5MF, ATP5MG, ATP5MK, ATP5PB, ATP5PD, ATP5PF, ATP5PO, ATP6AP2, ATP6V0A1, ATP6V0C, ATP6V0D1, ATP6V1A, ATP6V1E1, ATP8A1, ATR, ATRN, AZGP1, B2M, BANF1, BASP1, BAX, BBS9, BCAM, BCAP31, BET1, BIN2, BLMH, BLVRB, BRK1, BSG, BTK, C1QA, C1QB, C1QBP, C1QC, C1R, C1RL, C1S, C2, C3, C4A, C4B, C4BPA, C4BPB, C5, C6, C7, C8A, C8B, C8G, C9, CA1, CA2, CA4, CAD, CALCOCO1, CALD1, CALML3, CALML5, CALR, CAMK1, CAMP, CAND1, CANX, CAP1, CAPN1, CAPNS1, CAPZA1, CAPZA2, CAPZB, CASP14, CASP3, CASS4, CAT, CAVIN2, CCDC47, CCL18, CCNE2, CCS, CCT2, CCT3, CCT4, CCT5, CCT6A, CCT7, CCT8, CD14, CD151, CD226, CD34, CD36, CD3D, CD3E, CD40, CD44, CD47, CD55, CD58, CD59, CD5L, CD6, CD63, CD68, CD82, CD84, CD9, CD99, CDC37, CDC42, CDC42BPB, CDC50A, CDH5, CDIPT, CDS2, CDSN, CELSR2, CERS2, CETP, CFB, CFD, CFH, CFHR1, CFHR2, CFHR5, CFI, CFL1, CHCHD3, CHMP4A, CISD2, CIZ1, CKAP2L, CKAP5, CKM, CLDN5, CLEC1B, CLEC3B, CLIC1, CLIC4, CLINT1, CLTA, CLTC, CLU, CMIP, CMTM5, CMTM6, CNDP1, CNDP2, CNN2, CNOT1, CNP, CNST, COL18A1, COL6A3, COLEC10, COLEC11, COMT, COPA, COPB1, COPB2, COPS3, CORO1A, CORO1B, CORO1C, COTL1, COX4I1, COX5A, COX5B, COX6C, COX7A2, COXFA4, CP, CPB2, CPN1, CPN2, CPT1A, CRIP2, CRKL, CRLF3, CRP, CRTAC1, CS, CSK, CSRP1, CST3, CSTA, CTSA, CTSD, CTTN, CUL2, CXCL12, CYB5B, CYB5R3, CYBRD1, CYC1, CYFIP1, CYFIP2, DAAM1, DAD1, DARS1, DBN1, DBNL, DCD, DCTN1, DCTN2, DCTN4, DDOST, DECR1, DENND3, DERA, DHRS7, DHX15, DHX9, DIAPH1, DLD, DLST, DMBT1, DMTN, DNAJA2, DNAJB11, DNAJC13, DNAJC3, DNAJC7, DNM1L, DNM2, DOC2A, DOCK10, DOCK11, DOK1, DOK2, DOK3, DPM3, DPYSL2, DSC1, DSG1, DSP, DSTN, DUSP3, DYNC1H1, ECE1, ECH1, ECHS1, ECM1, EDC4, EEF1B2, EEF1D, EEF1G, EEF2, EHD1, EHD3, EIF2S1, EIF4A1, EIF4A2, ELMO1, ELOVL7, EMC2, EMD, EMILIN1, ENDOD1, ENO1, ENO2, ENO3, EPB41, EPB42, EPCAM, EPDR1, EPS15, ERBIN, ERMAP, ERP29, ERP44, ESAM, ESYT1, ESYT2, ETFA, ETFB, EZR, F10, F11R, F12, F13A1, F13B, F2, F5, F7, F8, F9, FABP5, FAM162A, FASN, FBL, FBLN1, FBXO30, FCER1G, FCGR3A, FCGR3B, FCN2, FCN3, FERMT3, FETUB, FGA, FGB, FGFR1OP2, FGG, FH, FHL1, FHOD1, FLII, FLNA, FLNC, FLOT1, FLOT2, FN1, FN3K, FRMD4B, FSHB, FYB1, FYN, G6PD, GAL, GANAB, GAPDH, GBP1, GC, GCG, GDI1, GDI2, GGACT, GLIPR2, GMFG, GNA13, GNAI2, GNAI3, GNAQ, GNAS, GNAT1, GNAZ, GNB1, GNB2, GNB4, GNG11, GNG2, GNG5, GOLGA7, GOLM1, GOLT1B, GOT2, GP1BA, GP1BB, GP5, GP9, GPD2, GPLD1, GPX1, GPX3, GPX4, GRHPR, GRIPAP1, GRM4, GSN, GSPT1, GSR, GSS, GSTK1, GSTM2, GSTO1, GSTP1, GSTT1, GTPBP2, GUCY1A1, GUCY1B1, GYG1, GYPA, GYPC, GYS1, H1-5, H4C1, HABP2, HADH, HADHA, HADHB, HAMP, HBA1, HBB, HBD, HEATR9, HINT1, HINT2, HK1, HLA-A, HLA-B, HLA-C, HLA-DRA, HLA-E, HLA-G, HMGB1, HMGCL, HNRNPA2B1, HNRNPF, HNRNPH1, HNRNPH2, HNRNPH3, HNRNPK, HNRNPM, HP, HPR, HPRT1, HPSE, HPX, HRG, HSD17B10, HSD17B12, HSD17B4, HSP90AA1, HSP90AB1, HSP90B1, HSPA5, HSPA8, HSPA9, HSPB1, HSPD1, HSPE1, HTRA1, HUWE1, HYOU1, IARS2, ICAM1, ICAM2, ICAM3, IDH2, IDH3A, IFIT2, IFITM1, IGFALS, IGFBP4, IGFBP5, IGFBP6, IL16, ILK, IMMT, INF2, INHBC, INHBE, IPO5, IQGAP1, IQGAP2, IRAG1, ITGA2, ITGA2B, ITGA5, ITGA6, ITGAL, ITGAM, ITGB1, ITGB2, ITGB3, ITIH1, ITIH2, ITIH3, ITIH4, ITPR1, JAM3, JCHAIN, JUP, KALRN, KATNAL2, KCNC4, KEL, KIAA0513, KIF2A, KIF5B, KLC1, KLKB1, KNG1, KPNA2, KPNB1, KPRP, KRI1, KRT1, KRT6B, KRTDAP, KSR1, LACRT, LAMA4, LAMP1, LAMTOR1, LASP1, LAT, LBP, LCAT, LCK, LCP1, LCP2, LDHA, LDHB, LECT2, LGALS1, LGALS3BP, LGALS7, LHFPL2, LIMS1, LINS1, LMAN1, LMAN2, LPA, LPCAT3, LRBA, LRG1, LRR1, LRRC59, LRRFIP1, LRRFIP2, LRTM3, LSM8, LSP1, LTBP1, LTF, LUM, LY6G6F, LYN, LYZ, M6PR, MACF1, MAGT1, MAN1A1, MAOB, MAP1B, MAPRE2, MASP1, MASP2, MATR3, MAVS, MCM2, MCM3, MCM4, MCU, MDH2, ME2, MFGE8, MFSD1, MGAT1, MGAT3, MGP, MGST3, MLEC, MMRN1, MPO, MPP1, MPST, MSN, MT-ATP6, MT-CO2, MTCH2, MTDH, MTHFD1, MTPN, MYADM, MYCBP2, MYCT1, MYH1, MYH10, MYH11, MYH14, MYH8, MYH9, MYL1, MYL11, MYL6, MYL9, MYLK, MYO18A, MYO1C, MYO1G, NAP1L1, NAPA, NAPRT, NASP, NBEAL2, NCKAP1, NCKAP1L, NCSTN, NDUFA13, NDUFA7, NDUFA9, NDUFB10, NDUFS1, NDUFV2, NEXN, NFX1, NHERF1, NHERF2, NID1, NIPSNAP3A, NME1, NNT, NPM1, NPTN, NRGN, NTHL1, NUDT12, NUP133, OAF, OIT3, OPA1, OR6C65, ORM1, ORM2, OSTC, OXCT1, OXTR, P2RX1, P4HB, PABPN1, PAICS, PAM, PANX1, PAPLN, PARK7, PARVB, PCBP1, PCMT1, PCNT, PCOLCE, PCSK1N, PCYOX1, PDCD10, PDCD6IP, PDE3A, PDE5A, PDHB, PDIA3, PDIA4, PDIA6, PDLIM1, PDLIM7, PECAM1, PF4, PF4V1, PFKL, PFKM, PFKP, PFN1, PGD, PGK1, PGLYRP2, PGM1, PGRMC1, PGRMC2, PHB1, PHB2, PHGDH, PIGR, PIP, PIP4K2A, PIP4P2, PKD1L1, PKM, PKP1, PLEC, PLEK, PLEKHO2, PLG, PLP2, PLSCR1, PLTP, PLXNA4, PML, PODXL, PON1, PON3, POTEI, POTEJ, PPBP, PPIA, PPIB, PPIF, PPP1CB, PPP1R9B, PPP2R1A, PPP6R1, PRAF2, PRAP1, PRB4, PRDX1, PRDX2, PRDX3, PRDX4, PRDX5, PRDX6, PRG4, PRH1, PRKACB, PRKAR1A, PRKAR2B, PRKCA, PRKCB, PRKCSH, PRNP, PROC, PROS1, PRSS3, PRUNE1, PSMA1, PSMA2, PSMA3, PSMA4, PSMA5, PSMA6, PSMB1, PSMB2, PSMB3, PSMB4, PSMB6, PSMB8, PSMB9, PSMC1, PSMC2, PSMC3, PSMC5, PSMC6, PSMD12, PSMD13, PSMD14, PSMD2, PSMD7, PSTPIP2, PTBP1, PTGDS, PTGS1, PTPN1, PTPN12, PTPN6, PTPRC, PTPRCAP, PTPRJ, PTTG1IP, PYGB, PZP, QSOX1, RAB10, RAB14, RAB18, RAB1A, RAB1B, RAB21, RAB27B, RAB32, RAB37, RAB5A, RAB5B, RAB5C, RAB6A, RAB6B, RAB7A, RAB8A, RAB8B, RABGAP1, RAC2, RACK1, RALA, RALB, RAN, RAP1A, RAP1B, RAP1GAP2, RAP2B, RARRES2, RASA3, RASGRP2, RBM8A, RBP4, RDH11, RDX, REEP5, RER1, RGS18, RGS19, RHAG, RHCE, RHD, RHOG, RIOK1, RNASE4, RNASE7, RNF40, RNH1, ROCK1, ROCK2, RP2, RPL9, RPLP1, RPLP2, RPN1, RPN2, RPS6, RRAS, RSU1, RTN1, RTN2, RTN3, RTN4, RUFY1, RUVBL1, RUVBL2, S100A4, S100A8, S100A9, SAA1, SAA2, SAA4, SACM1L, SBSN, SCAMP2, SCAMP3, SCCPDH, SCML2, SDCBP, SEC22B, SEC61B, SELENOP, SELP, SERPINA1, SERPINA10, SERPINA3, SERPINA4, SERPINA5, SERPINA6, SERPINA7, SERPINB1, SERPINB12, SERPINB3, SERPINB4, SERPINB6, SERPINC1, SERPIND1, SERPINF1, SERPINF2, SERPING1, SFN, SFPQ, SFXN1, SFXN3, SH3BGRL3, SHBG, SIGLEC16, SIT1, SKAP2, SKP1, SLC14A1, SLC16A3, SLC25A1, SLC25A11, SLC25A3, SLC25A4, SLC25A5, SLC25A6, SLC27A4, SLC29A1, SLC2A1, SLC35E1, SLC40A1, SLC44A1, SLC44A2, SLC4A1, SLC9A9, SLK, SLMAP, SMARCAD1, SMC3, SMIM1, SNAP23, SNAP29, SNCA, SNRPD3, SNTB1, SOD1, SOD2, SORD, SPARC, SPCS2, SPCS3, SPECC1, SPEF2, SPN, SPP2, SPTA1, SPTAN1, SPTB, SPTBN1, SPTBN2, SPTBN4, SQOR, SRC, SRGN, SRPRB, SSBP1, SSR1, SSR3, SSR4, ST3GAL6, ST6GAL1, STAT3, STEAP3, STIM1, STK10, STMN1, STOM, STOML2, STRAP, STT3A, STT3B, STX11, STX4, STX7, STXBP2, STXBP3, SUCLA2, SUMF2, SURF4, SUSD1, SYNE2, SYNGR2, SYTL4, TAGLN2, TALDO1, TAP1, TBXAS1, TC2N, TCP1, TF, TFRC, TGFB1, TGFB1I1, TGFBI, TGM1, TGM3, THBS1, THBS4, TJP2, TKFC, TLN1, TM9SF2, TM9SF3, TMBIM1, TMED10, TMED2, TMED4, TMED5, TMED7, TMED9, TMEM109, TMEM120B, TMEM33, TMEM40, TMEM43, TMEM63A, TMOD1, TMOD3, TMSB4X, TMT1A, TMX1, TMX3, TNC, TNNI2, TOMM22, TOPBP1, TOR4A, TPI1, TPM1, TPM3, TPM4, TPP2, TREML1, TRIM58, TRPC6, TSKU, TSPAN14, TSPAN33, TSPAN9, TST, TTC12, TTN, TTR, TTYH3, TUBA1A, TUBA1B, TUBA1C, TUBA4A, TUBA8, TUBAL3, TUBB, TUBB1, TUBB4A, TUBB4B, TUBB6, TUFM, TWF2, TXN, UACA, UBA1, UBASH3B, UBE2L3, UBE2O, UBR4, UGGT1, UGP2, UNC13D, UNC45A, UQCRB, UQCRC1, UQCRC2, USP47, UTRN, VAMP7, VAMP8, VAPA, VAPB, VASP, VCL, VCP, VCPIP1, VDAC1, VDAC2, VDAC3, VEPH1, VGF, VKORC1, VMO1, VPS35, VSIR, VTI1B, VTN, VWF, WASF2, WDR1, WDR44, WDTC1, WFDC3, XK, XPO1, XPO7, YWHAB, YWHAE, YWHAG, YWHAH, YWHAQ, YWHAZ, ZFHX4, ZMPSTE24, ZNF185, ZRANB1, ZYX, ZZEF1

Column: 41467_2023_44678_MOESM5_ESM.xlsx-Supplementary_Data_2-Unnamed_2
Caption: proteins were quantified, 51 (7.1%) of which were shared among all centers (Supplementary Data **2**)  Supplementary Data 2
Genes (46): ACTB, AHSG, ANK1, APOA1, APOA2, APOA4, APOC3, APOE, C1QB, C1QC, C1R, C3, C4A, CFB, CLU, FCN3, FGA, FGB, FGG, FLNA, GC, GSN, HBA1, HBB, HP, ITGA2B, ITGB3, ITIH2, ITIH4, KRT1, MYH9, MYL6, PON1, SAA1, SAA4, SPTA1, SPTB, STOM, TF, THBS1, TLN1, TPM4, TUBA4A, TUBB1, VTN, YWHAZ
